Paper: PMC2829340
Gene lists read by software from the paper's tables and supplementary files (Rummagene). Names were converted to human gene symbols, whatever the organism studied; row order is not kept.

Column: v1.xml-Table_2-Gene
Genes (6): PM20D2 SRSF12 GABRR2 PNRC1 GABRR1 UBE2J1
